Paper: PMC5376095
Source: Rummagene, which extracts columns of genes from supplementary tables. Genes are given as human symbols even where the study used another organism, and not in the table's order.

Column: v1.xml-Table_1-Gene
Genes (24): AKAP9 CCND1 CHEK2 TGFB1 CASP8 MAP3K1 AR NOS3 GSTM1 TOX3 ESR2 MTHFR VDR FAS CYP1B1 XRCC1 WRAP53 ESR1 ERBB2 IGFBP3 FGFR2 GSTT1 ERCC2 LSP1
